Paper: PMC5368690
Source: Rummagene, which extracts columns of genes from supplementary tables. Genes are given as human symbols even where the study used another organism, and not in the table's order.

Column: genes-08-00086.nxml--Gene_Symbol
Genes (12): ATG16L2, C1QTNF6, CHERP, CS, DRC8, GABRP, HLA-DRA, MUC1, NDUFS6, TIAM1, WNT7B, XBP1
